Paper: PMC8156596
Gene lists read by software from the paper's tables and supplementary files (Rummagene). Names were converted to human gene symbols, whatever the organism studied; row order is not kept.

Column: 11356_2021_Article_14302.nxml--Criteria
Caption: study first used Eq. (13) to assess the FDM for every supplier (see Table **9**)  Fuzzy DM results for each supplierS1C11C12C13C14C21C22C23C31C32C33C34C41C42C43
Genes (9): CD82, CDK5RAP1, CKLF, NUCLEOLIN, POLR3F, POLR3G, PSMD1, SUPT20H, TBL1XR1

Column: 11356_2021_Article_14302.nxml--Unnamed_0
Caption: study first used Eq. (13) to assess the FDM for every supplier (see Table **9**)  Fuzzy DM results for each supplierS1C11C12C13C14C21C22C23C31C32C33C34C41C42C43
Genes (6): C2, C3, C4A, CDK5RAP1, POLR3G, TBL1XR1
